Paper: PMC4408746
Gene lists read by software from the paper's tables and supplementary files (Rummagene). Names were converted to human gene symbols, whatever the organism studied; row order is not kept.

Column: MI2015-964131.nxml--MMP
Caption: concerning MMP action in intestinal inflammation beyond ECM degradation. A summary is provided in **Table 1**  Recently described roles for MMPs in IBDMMP-1MMP-2MMP-3MMP-7MMP-8MMP-9MMP-10MMP-13MMP-20
Genes (8): MMP10, MMP13, MMP2, MMP20, MMP3, MMP7, MMP8, MMP9
